Paper: PMC8695295
Gene lists read by software from the paper's tables and supplementary files (Rummagene). Names were converted to human gene symbols, whatever the organism studied; row order is not kept.

Column: mmc4.docx-0-Supplementary_Table_S4_Detail_of_mutations_detected_in_13_combined_small_cell_neuroendocrine_carcinomas_CoSCLCs_Related_to_Figure_1_7
Caption: Supplementary Table S4
Genes (25): NFE2L2 PTPN11 MSH6 VHL MUTYH PTEN PMS2 JAK2 ATM KAT6B MET ARID1A ARID2 NTRK1 KMT2D PDGFRB KRAS TP53 PIK3CA SMARCA4 EGFR PMS1 MYCN RB1 SMO
